Paper: PMC11534464
Source: Rummagene, which extracts columns of genes from supplementary tables. Genes are given as human symbols even where the study used another organism, and not in the table's order.

Column: CTM2-14-e70067-s001.xlsx-Table_S3-Unnamed_1
Genes (8): CXCL12 CXCR4 COL1A1 PMEL CD8A CD163 NCAM1 CD4

Column: CTM2-14-e70067-s004.xlsx-Table_S5-Table_S5_Differenitally_expressed_genes_in_HepPar1_hepatocytes_in_AN_compared_with_DN
Genes (35): NCOR2 WIPF1 HGF KRT7 CCL5 C7 FLNA CXCR4 CD44 ACTA2 SLAMF7 CCL21 LYZ COL6A3 CCL19 HLA-DQA1 HLA-DMA COL1A1 IL2RG CD3D CD69 COL5A1 CCL2 CD8A TACSTD2 THBS1 COL1A2 CD37 THY1 H3C10 PRDM1 ETS1 COL3A1 PTPRC TPM4

Column: CTM2-14-e70067-s002.xlsx-Table_S6-Table_S6_Differneitally_expressed_genes_in_HMB45_tumor_cells_compared_with_AN_HepPar1_cells
Genes (139): MAP2K2 SMARCB1 ATM TUBB BIRC5 LDHB PIK3R2 TAP1 GNG12 CD79B BMP7 HSP90B1 HSPB1 RRM2 PYCR2 PKM MFGE8 MLPH FLNA CDK2 RPL7A AURKB GNAS TNFRSF14 GPI DUSP4 UBE2C TECR BAX PPP2R1A CAPN2 CENPF NPM1 ROPN1 EIF4EBP1 RBX1 S100B MCM4 PDK1 DNMT3A BAGE H2AX DNMT1 CTNNB1 CDH3 POU2AF1 SSX1 MAPKAPK2 MCM7 ILF3 SLAMF7 CD81 MLANA ACTB NDUFS8 H3C8 TNF PRAME DAXX HLA-A SLC7A5 CXCL9 GLS CDK4 PRKDC HSPA2 PAX3 GAS1 ELOB HMGA1 MAGEA12 ETV4 SOX10 UBE2T ALDOA PMEL BIRC7 DLL3 CD63 C1QBP FEN1 ZEB2 COX6B1 PSEN2 SPRED1 TOP2A GDF15 CXCL10 CD79A CDC25B RAD21 CD276 BCL2 SERPINH1 SLC39A6 SMARCA4 AURKA PSMB5 TGFBR1 IER3 TAP2 SPP1 CXCL1 HK1 ASPNAT ABCF1 CD44 PYCR1 H3C2 STMN1 PSMB10 TYMS SIRPA BLVRA RAB7A SNAI2 STAT2 IFI6 MYBL2 SLC1A5 CDK6 HLA-F STAT1 E2F1 NDUFA3 PSMB8 PCNA NDUFA13 LGALS3 MME NDUFB7 PIK3CD MIF IRF4 TPM4 VEGFB PYCARD H3C10 MCM5
